Paper: PMC12280159
Source: Rummagene, which extracts columns of genes from supplementary tables. Genes are given as human symbols even where the study used another organism, and not in the table's order.

Column: 41467_2025_61978_MOESM3_ESM.xlsx-Data_S11_Mapped_genes_1-Data_S11_Mapped_genes_from_the_residual_score_GWAS_table_copied_from_genes_txt_output_from_FUMA; 41467_2025_61978_MOESM3_ESM.xlsx-Data_S11_Mapped_genes_1-Unnamed_1
Genes (106): IGHMBP2, GAL, LRRC37A, GDF5, SRP19, RHEBL1, DRC2, JAG1, NMT1, PSMC3, CRHR1, SZT2, LRP5, LIN7C, MAP1LC3A, SURF1, LRRC37A3, FOXO3, DEMA1, ERGIC3, USP34, MITF, MED8, PACSIN3, BMP4, TRPC4AP, WNT1, PRDM7, EDEM2, LRRC37A2, HYI, ELOVL1, USP35, WNT3, MADD, EFCAB13, PRKAG1, ARHGAP27, CDC42, ACSS2, DEF8, PEX13, MPL, UQCC1, DBNDD1, LMOD3, SACK1C, ARF3, GAB2, TUBA1C, WNT4, SLC39A8, REEP5, DDX43, SANBR, C17orf58, STH, EYA4, ACP2, NR1H3, FMNL1, KANSL1, FZD2, BDNF, SPPL2C, ARL17A, NSF, SLC45A1, TIE1, MYH7B, DBF4B, TMEM125, CDC20, MYBPC3, KCTD21, FKBP11, LGR4, MRPL21, IRS2, CPED1, SLC30A10, RERE, CCDC34, CEP250, RSPO3, CCDC170, XPO1, BANK1, DDN, PPP6R3, NARS2, SCAND1, MAPT, WNT16, CD109, ARL17B, CPNE1, PLEKHM1, CELA3A, DDB2, MTCH2, CPT1A, CSTPP1, APC, GMNC, FAM3C

Column: 41467_2025_61978_MOESM3_ESM.xlsx-Data_S11_Mapped_genes_1-Unnamed_8
Genes (107): MRPL21, DEF8, EYA4, ARF3, FNDC3A, ARL17A, RSPO3, MYBPC3, CELA3A, CPED1, BDNF, KCTD21, REEP5, LMOD3, IRS2, FZD2, STH, SLC45A1, ELOVL1, LRP5, ARHGAP27, MED8, C17orf58, SCAND1, LRRC37A3, SACK1C, DDX43, IGHMBP2, SZT2, HYI, CEP250, GDF5, EDEM2, PRKAG1, GAL, WNT1, TUBA1C, PSMC3, SLC30A10, CPT1A, APC, CPNE1, USP35, MAPT, ACSS2, TRPC4AP, BANK1, PPP6R3, FAM3C, PEX13, NMT1, MTCH2, MAP1LC3A, SRP19, DBNDD1, GAB2, NR1H3, FOXO3, WNT3, CDC42, JAG1, EFCAB13, MPL, LRRC37A, DRC2, NSF, CD109, ERGIC3, FMNL1, LIN7C, BMP4, CCDC34, SPPL2C, PRDM7, WNT16, RERE, RHEBL1, CSTPP1, SURF1, UQCC1, DDN, MYH7B, ACP2, KANSL1, PLEKHM1, DBF4B, LRRC37A2, MITF, MADD, USP34, TMEM125, NARS2, CRHR1, DEMA1, CDC20, SANBR, PACSIN3, SLC39A8, XPO1, CCDC170, DDB2, LGR4, WNT4, ARL17B, GMNC, FKBP11, TIE1

Column: 41467_2025_61978_MOESM3_ESM.xlsx-Data_S13_Mapped_genes_2-Data_S13_Mapped_genes_from_the_ratio_score_GWAS_table_copied_from_genes_txt_output_from_FUMA; 41467_2025_61978_MOESM3_ESM.xlsx-Data_S13_Mapped_genes_2-Unnamed_1
Genes (141): PKD2, DDN, WNT16, MAPT, DDX43, HARBI1, USP35, PTPRJ, FAM180B, SLC39A13, TIE1, HYI, ARF3, IRS2, CCDC34, ING3, FZD2, SURF1, CRHR1, BANK1, SFRP4, AMBRA1, SRP19, WNT4, CPNE1, CEP250, CDC42, BANP, PRDM7, CPED1, LRRC37A3, MTCH2, ARL17B, NBPF3, LRP4, WLS, RAPSN, ARHGAP1, NR1H3, DBF4B, BDNF, LIN7C, ACSS2, SLC39A8, PPP6R3, EYA4, LRP5, ARHGAP27, KANSL1, PSMC3, SPPL2C, FAM117A, BMP4, WNT10B, CACNB3, MPL, GDF5, RSPO3, KBTBD4, FMNL1, MAP1LC3A, CTNNB1, CD109, CPT1A, DHH, C1QTNF4, EFCAB13, NARS2, C16orf95, PRKAG1, ELOVL1, WNT3, EDEM2, SCAND1, NMT1, KMT2D, CDC20, FKBP11, PLEKHM1, F2, DGKZ, GMNC, NUP160, JAG1, MYBPC3, SPOP, CKAP5, TUBA1C, REEP5, GAL, UQCC1, WNT1, TRPC4AP, SZT2, CHRM4, AGBL2, EPDR1, CSTPP1, SPI1, APC, LGR4, PTPMT1, CCDC170, DEF8, STH, EN1, ERGIC3, MYH7B, ARL17A, ZNF408, IGHMBP2, DDB2, DRC2, MDK, MED8, SACK1C, CELA3A, FAM3C, C17orf58, TAC4, KAT7, ARFGAP2, CENPW, LRRC37A2, NSF, DBNDD1, PACSIN3, CREB3L1, CHKA, IBSP, GAB2, MRPL21, ACP2, DDX23, TMEM125, KCTD21, MADD, LRRC37A, LMBR1L, ATG13, RHEBL1

Column: 41467_2025_61978_MOESM3_ESM.xlsx-Data_S13_Mapped_genes_2-Unnamed_8
Genes (142): CSTPP1, DHH, SLC39A13, LRRC37A3, DBNDD1, WNT4, PACSIN3, PRDM7, C17orf58, CDC20, F2, IRS2, ARL17B, PSMC3, CPT1A, SPPL2C, IBSP, MYBPC3, TRPC4AP, MED8, MPL, ATG13, CPED1, TAC4, CELA3A, DEF8, DDN, NMT1, PLEKHM1, PKD2, SPI1, GDF5, DDX43, CACNB3, ARHGAP27, RAPSN, GMNC, MADD, LMBR1L, ACP2, ARF3, NSF, ERGIC3, NR1H3, LRRC37A2, SLC39A8, LRP4, EYA4, EPDR1, BMP4, RHEBL1, GAL, IGHMBP2, LRRC37A, MRPL21, DGKZ, CPNE1, ARHGAP1, CDC42, DDB2, PTPRJ, FMNL1, PTPMT1, KMT2D, KAT7, BDNF, HYI, DRC2, UQCC1, FAM117A, LIN7C, SZT2, KBTBD4, SFRP4, STH, TMEM125, APC, PRKAG1, CCDC34, CCDC170, WNT3, NARS2, CHRM4, HARBI1, BANP, FAM3C, SURF1, MAPT, TUBA1C, MYH7B, FKBP11, CRHR1, WLS, WNT1, REEP5, NBPF3, PPP6R3, CENPW, SRP19, FAM180B, FNDC3A, DDX23, AGBL2, EN1, SCAND1, SACK1C, CTNNB1, EFCAB13, JAG1, LRP5, ELOVL1, MTCH2, WNT16, ARFGAP2, C16orf95, MAP1LC3A, NUP160, ARL17A, CD109, WNT10B, CKAP5, RSPO3, DBF4B, GAB2, KCTD21, LGR4, USP35, ZNF408, CEP250, EDEM2, KANSL1, CHKA, CREB3L1, TIE1, SPOP, C1QTNF4, ACSS2, ING3, MDK, AMBRA1, BANK1, FZD2

Column: 41467_2025_61978_MOESM3_ESM.xlsx-Data_S15_Mapped_genes_3-Data_S15_Mapped_genes_from_the_difference_score_GWAS_table_copied_from_genes_txt_output_from_FUMA; 41467_2025_61978_MOESM3_ESM.xlsx-Data_S15_Mapped_genes_3-Unnamed_1
Genes (167): DHH, PNMT, MSL2, NCOR1, LIN7C, KAT7, ATG13, IL20RB, IBSP, NDUFS3, CYP19A1, NBPF3, DDB2, CCDC170, TIE1, TNFSF12-TNFSF13, LRP4, SFRP4, CCDC34, RAPSN, LEO1, FAM180B, FNBP4, FAM117A, MTCH2, FAM3C, ZSWIM7, MRPL28, SPOP, KBTBD4, TMEM125, SOX15, ADORA2B, PACSIN3, TAC4, IGHMBP2, C16orf95, BANP, FAM186A, TUBA1A, NAP1L5, DRC2, MPDU1, MADD, DGKZ, PKD2, EIF4A1, CHRNB1, SAT2, CDC42, PTPRJ, MYBPC3, F2, PPP1R1B, CPED1, SLC39A13, CKAP5, STAG1, SZT2, BDNF, WNT4, DDX43, CELF1, ERBB2, WNT16, ACP2, PGAP3, HARBI1, TESMIN, LMBR1L, SENP3, SMARCD1, FAIM2, TIPE3, CSTPP1, PPP2R3A, ARFGAP2, PIGL, CTNNB1, MPL, WNT10B, FKBP11, EYA4, MRPL21, HMGA2, LRP5, CPT1A, TRPV2, RSPO3, AXIN1, PSMC3, CDC20, CENPV, EFNB3, GRB7, SPI1, GSDMB, TRPM7, CD68, NCKAP5L, ELOVL1, TUBA1B, MDK, C1QTNF4, RHEBL1, ANKFN1, NUAK1, RGS11, FGF11, CACNB3, TNFSF13, BMP4, REEP5, APC, CENPW, CHKA, EPDR1, FN1, DDN, ARF3, AGBL2, GMNC, ARHGDIG, HYI, PTPMT1, PCCB, MED8, RMND1, ZNF408, DECR2, PGAP6, ORMDL3, NUP160, LGR4, STARD3, TCAP, DDX23, KMT2D, PRKAG1, FXR2, JAG1, AMBRA1, CD109, TUBA1C, PDIA2, SRP19, RND1, SLC35G2, SHBG, MIEN1, NCK1, GAL, BCDIN3D, NEUROD2, CELA3A, NR1H3, MED24, GSDMA, WNT1, BNC2, CHRM4, TNFSF12, PPP6R3, ARHGAP1, SURF1, SPPL2A, CREB3L1

Column: 41467_2025_61978_MOESM3_ESM.xlsx-Data_S15_Mapped_genes_3-Unnamed_8
Genes (168): MYBPC3, TNFSF12-TNFSF13, SPOP, GAL, APC, REEP5, BNC2, STAG1, EIF4A1, HMGA2, NUP160, PPP2R3A, EFNB3, PGAP6, CDC42, SZT2, FAM3C, PIGL, FNDC3A, C16orf95, CCDC170, RHEBL1, PTPMT1, MIEN1, NBPF3, EYA4, RND1, WNT1, TUBA1B, FN1, MSL2, EPDR1, NUAK1, TIE1, SPI1, GMNC, KAT7, RGS11, CHKA, CELA3A, CKAP5, TMEM125, PTPRJ, TRPM7, CYP19A1, PNMT, CHRM4, FNBP4, SAT2, TNFSF13, LGR4, SLC39A13, CENPV, ANKFN1, PCCB, HYI, MED24, TRPV2, JAG1, NEUROD2, NCOR1, ZNF408, BANP, CPT1A, TIPE3, BMP4, WNT4, SURF1, FKBP11, TESMIN, CACNB3, GRB7, DDX23, C1QTNF4, ZSWIM7, DECR2, WNT10B, MPL, IL20RB, LIN7C, RSPO3, MDK, GSDMB, CPED1, CDC20, NR1H3, FGF11, ARHGDIG, CSTPP1, CD68, NCK1, SMARCD1, LEO1, FAM180B, BCDIN3D, DGKZ, ARF3, STARD3, DDX43, AGBL2, RMND1, TAC4, PACSIN3, TUBA1C, PKD2, RAPSN, ERBB2, SENP3, SLC35G2, NCKAP5L, DRC2, PPP1R1B, IGHMBP2, MADD, MRPL28, PSMC3, DHH, SFRP4, CELF1, KBTBD4, ARFGAP2, ARHGAP1, SRP19, CD109, LRP5, FAIM2, DDB2, TNFSF12, CENPW, HARBI1, CHRNB1, CTNNB1, CREB3L1, ACP2, F2, PPP6R3, FAM186A, MPDU1, ORMDL3, FAM117A, MED8, DDN, PRKAG1, AMBRA1, BDNF, GSDMA, SHBG, NDUFS3, AXIN1, PGAP3, NAP1L5, WNT16, CCDC34, MRPL21, KMT2D, LRP4, ATG13, ELOVL1, SOX15, MTCH2, PDIA2, TCAP, SPPL2A, IBSP, TUBA1A, FXR2, LMBR1L, ADORA2B
